Gene lists read by software from the paper's tables and supplementary files (Rummagene). Names were converted to human gene symbols, whatever the organism studied; row order is not kept.

Genes (32): FZD1 FZD10 FZD2 FZD3 FZD4 FZD5 FZD6 FZD7 FZD8 FZD9 LRP5 LRP6 SMO WNT1 WNT10A WNT10B WNT11 WNT16 WNT2 WNT2B WNT3 WNT3A WNT4 WNT5A WNT5B WNT6 WNT7A WNT7B WNT8A WNT8B WNT9A WNT9B
Column: mmc6.xlsx-Table_S5-Table_S5_Gene_sets_used_for_ssGSEA_related_to_Figure_5C
Caption: See also Figure S5 and **Table S5**  Table S5. Gene Sets Used for ssGSEA, Related to Figure 5

Genes (26): APC AXIN1 AXIN2 BTRC CACYBP CBL CBY1 CSNK1A1 CTNNA1 CUL1 DVL1 DVL2 DVL3 GSK3B JADE1 KANK1 LZTS2 MAP1LC3A PAK4 PRKCD PTPA RANBP3 SIAH1 SKP1 TBL1X TRIM33
Column: mmc6.xlsx-Table_S5-Unnamed_1
Caption: See also Figure S5 and **Table S5**  Table S5. Gene Sets Used for ssGSEA, Related to Figure 5

Genes (500): AIMP2 AMPD2 APEX1 ARID5B ASCL2 AURKB AXIN2 BAG2 BLTP2 BYSL CAD CBX2 CD320 CD44 CDC25A CDCA7 CDK4 CDKN3 CDT1 CEMIP CEP76 CIP2A CLDN2 CMTM7 COG8 CRIPTO CRTAP CTPS1 CXCL5 DCUN1D5 DDX10 DDX20 DDX21 DDX56 DHX33 DIMT1 DKC1 DOCK4 EIF5A2 EIF6 ELP1 ENC1 EPDR1 EPHB2 EPHB3 ETS2 ETV4 EXOSC4 EXOSC9 FAM89B FARSA FOXQ1 FUT4 GAR1 GEMIN4 GEMIN5 GEMIN6 GLS2 GPX2 GTPBP10 GTPBP4 H2AC7 H2AZ1 H2BC18 HADH HAT1 HAUS6 HAUS8 HBA2 HBB HDAC2 HDGF HEATR1 HELLS HEMGN HES6 HILPDA HIRA HMGA2 HMGB1 HMGB2 HMGB3 HMGN1 HMGN2 HMGN5 HNRNPA0 HNRNPAB HNRNPDL HNRNPR HOXA11 HSF1 HSPA8 ICE1 ID3 IDE IFFO2 IFITM2 IFT70A IL20RA ILF3 IMP4 IMPA2 IMPDH2 INCENP INVS ISM1 IVD JAG1 KAT2A KCNE3 KCNN4 KCNQ1 KDM1B KIF18A KIF20A KIF22 KIF23 KIF5B KIFC1 KIZ KNTC1 KPNA2 LARP4 LBR LEF1 LGR5 LIG1 LIMD1 LIMS1 LIPG LIPT2 LPP LRAT LRIG1 LSM2 LSM5 LUC7L LYPLA1 MACROH2A1 MAGT1 MAT2A MATN2 MATR3 MBNL3 MCM2 MCM3 MCM4 MCM5 MCM6 MCM7 MEIS2 MELK MET METTL1 METTL13 MIS18BP1 MKI67 MOGS MRE11 MRPL1 MRPL12 MRPL13 MRPL15 MRPL3 MRPL36 MRPS12 MRPS22 MRPS26 MRPS30 MRTO4 MSH2 MSH3 MSH6 MSI2 MTBP MTF2 MTFP1 MTHFD1 MTRR MYB MYBBP1A MYC NAA15 NACA NAP1L1 NASP NCAPD2 NCOA4 NDUFAF1 NEUROG3 NFIX NIFK NINL NIP7 NLE1 NMRAL1 NNT NOB1 NOC3L NOLC1 NOP16 NOP56 NOP58 NOTCH1 NOTCH2 NPRL3 NRIP1 NRM NSMCE4A NSMF NUCLEOLIN NUF2 NUP155 NUP210 NUP62 NUTF2 NXT1 ODC1 ORC6 OTC OVOL2 P2RY6 PA2G4 PABPC1 PAICS PAPOLA PAPSS2 PATZ1 PCDH8 PCLAF PCNA PDCD11 PDS5B PDX1 PECR PFKP PHGDH PHLDA1 PIGW PIK3R1 PITRM1 PIWIL2 PKDCC PLA2G4A PMS1 PNN POLA1 POLB POLD1 POLD2 POLE POLE2 POLR1B POLR1C POLR1D POLR1F POLR1H POLR3C POLRMT PPAN PPARG PPAT PPID PPIF PPIL1 PPP1CB PPP2CA PPP2R3A PPP2R5E PQBP1 PRC1 PRDX4 PRELP PRIM1 PRIM2 PRMT5 PRPF4 PRPS2 PSMA1 PSMA6 PSMB7 PSMC3IP PTEN PTMA PWP2 RAB1A RABEPK RACGAP1 RAD1 RAD21 RAD51 RAD51AP1 RAD54L RASA3 RB1CC1 RBBP4 RBM12 RBMXL1 REG1A REG4 RFC1 RFC2 RFC3 RFC4 RGS12 RHEB RHOBTB3 RIDA RNF138 ROCK1 ROR2 RPA1 RPGR RPL12 RPL3 RPL32 RPS24 RPS6KA6 RRM1 RRM2 RRP12 RRP15 RRP1B RRP7A RRP9 RRS1 RSF1 RSRC2 RUVBL1 RWDD3 SARNP SCARB1 SCD SCLT1 SCLY SCOC SDC2 SDC4 SECTM1 SEMA5A SERPINE2 SET SF3A2 SF3A3 SF3B1 SFPQ SFRP1 SFRP5 SGPP1 SH3BGRL SHCBP1 SHMT1 SINHCAF SKA1 SKP2 SLBP SLC12A2 SLC13A1 SLC18A2 SLC19A1 SLC19A2 SLC1A5 SLC25A19 SLC25A5 SLC29A2 SLC37A2 SLC39A10 SLC3A2 SLC40A1 SLC46A1 SLC4A7 SLC52A2 SLC5A1 SLC7A5 SMARCA5 SMC1A SMC3 SMC6 SMOC2 SMPD4 SMYD2 SMYD4 SMYD5 SNRPB2 SNRPD1 SNX5 SORD SOS2 SOX4 SOX9 SP1 SP3 SPAG5 SPATA24 SPPL2A SQOR SRM SRPRB SRRM1 SRSF1 SRSF2 SRSF3 SRSF6 SRSF7 SSB SSRP1 STAMBPL1 STMN1 STRAP STYX SYCP3 SYT11 TAF9 TBX3 TCF12 TCF19 TCP1 TEAD4 TERF1 TFAM TFB2M TGFBR1 THOC1 TIAM1 TIMELESS TIMM10 TM9SF2 TMEFF1 TMEM107 TMEM97 TMPO TMPRSS15 TOP2A TOX TP53RK TPMT TPST2 TRAIP TREX2 TRIM27 TRIM28 TRIM37 TRIP13 TRIP6 TRMT1 TRMT11 TRMT6 TRNT1 TSPAN5 TTK TUBA3D TUBB TUBE1 TUBGCP2 TWNK TYMS U2SURP UBAP1 UBE2E3 UBIAD1 UBQLN2 UCHL3 UCHL5 UNG USP1 USP14 UTP14A UTP3 UTP4 VBP1 VMA21 VRK2 WDR12 WDR3 WDR74 WDR77 WEE1 WTAP XPO1 XPOT XRN2 YAP1 YWHAZ ZDHHC2 ZFHX3 ZFP62 ZIC2 ZNF148 ZNF207 ZNF24 ZNF275 ZNF277 ZNF503 ZNF511 ZNF548 ZNF593 ZNF703 ZNHIT6 ZNRF3 ZPR1
Column: mmc6.xlsx-Table_S5-Unnamed_2
Caption: See also Figure S5 and **Table S5**  Table S5. Gene Sets Used for ssGSEA, Related to Figure 5

Genes (58): AIMP2 BYSL CBX3 CDK4 DCTPP1 DDX18 DUSP2 EXOSC5 FARSA FASTKD4 GNL3 GRWD1 HK2 HSPD1 HSPE1 IMP4 IPO4 LAS1L MAP3K6 MCM4 MCM5 MPHOSPH10 MRTO4 MYBBP1A MYC NDUFAF4 NIP7 NOC4L NOLC1 NOP16 NOP2 NOP56 NPM1 PA2G4 PES1 PHB1 PLK1 PLK4 PPAN PPRC1 PRMT3 PUS1 RABEPK RCL1 RRP12 RRP9 SLC19A1 SLC29A2 SORD SRM SUPV3L1 TCOF1 TFB2M TMEM97 UNG UTP20 WDR43 WDR74
Column: mmc6.xlsx-Table_S5-Unnamed_3
Caption: See also Figure S5 and **Table S5**  Table S5. Gene Sets Used for ssGSEA, Related to Figure 5

Genes (1493): AAMDC AANAT ABCB6 ABCB7 ABCC5 ABCC8 ABCD3 ABHD18 ABITRAM ABRACL ACAT1 ACBD6 ACCS ACOT12 ACOT13 ACOT6 ACP6 ACTL6A ACTR10 ACTR6 ACYP2 ADAMTS6 ADGRG3 ADK ADPRM AGK AGR2 AHCY AIMP1 AK2 AKAP8 AKAP8L ALDH1A1 ALG5 ALKBH6 AMZ2 ANAPC15 ANAPC16 ANAPC7 ANGEL2 ANKRA2 ANKRD53 ANKS4B AP1AR AP1S1 AP3S1 AP4M1 APBB3 APIP APOBEC1 APOM APOOL APRT APTX ARF5 ARF6 ARG2 ARGLU1 ARHGEF39 ARL1 ARL16 ARL3 ARL4A ARL6 ARL6IP4 ARL6IP6 ARMC1 ARPC1A ARPC3 ARPC4 ARPC5L ARRDC3 ASF1A ASIC3 ASL ASPSCR1 ATAT1 ATOSA ATOX1 ATP1B1 ATP23 ATP2A1 ATP2C2 ATP5F1A ATP5F1D ATP5IF1 ATP5MC1 ATP5MC3 ATP5PF ATP6V1E1 ATP6V1F ATPSCKMT ATRAID ATXN7L2 AUNIP AURKA AURKB AVIL B3GNT2 B3GNT5 BAD BAG2 BANF1 BATF3 BCAP29 BCAS2 BCCIP BCKDHB BCL2L15 BDH2 BEX4 BGLAP BIRC5 BLOC1S1 BLOC1S2 BLVRB BNIP1 BOLA3 BORA BORCS7 BPNT1 BRCA1 BRIP1 BTF3 BTF3L4 BTN1A1 BUB1 BUB1B BUB3 BUD23 BUD31 C1D CA13 CA2 CA4 CALHM6 CAPZA2 CARD19 CARF CASP6 CBR4 CBX3 CBY1 CCDC127 CCDC136 CCDC142 CCDC150 CCDC18 CCDC181 CCDC28A CCDC43 CCDC47 CCDC59 CCDC61 CCDC62 CCDC68 CCDC90B CCHCR1 CCNA2 CCNB1 CCNB2 CCNB3 CCNC CCNG1 CCNH CCNL2 CCT3 CCT6A CCZ1 CD47 CD63 CDADC1 CDC20 CDC25C CDC26 CDC7 CDCA3 CDK1 CDK10 CDK4 CDK7 CDKN2AIP CDKN2C CDKN3 CENATAC CENPA CENPH CENPI CENPK CENPM CENPN CENPP CENPQ CENPU CENPW CEP20 CEP44 CEP70 CEP78 CETN3 CFAP119 CFAP20 CFAP206 CFAP251 CFAP36 CFAP65 CFAP69 CHAC2 CHCHD1 CHCHD2 CHCHD3 CHEK2 CHID1 CHMP2A CHPT1 CHRNE CHTF18 CHTOP CHURC1 CIAO2A CIAPIN1 CIB1 CIMAP1B CISD2 CKAP2 CKAP2L CKS2 CLEC7A CLK4 CLN3 CLNS1A CLPP CMBL CMSS1 CMTM6 CNBP CNIH4 COA5 COA7 COL11A2 COL28A1 COL7A1 COMMD1 COMMD10 COMMD2 COMMD3 COMMD6 COMMD8 COMTD1 COPG2 COPS3 COPS4 COPS5 COPZ1 COQ10A COQ2 COQ3 COQ5 COQ6 COQ7 COQ9 CORO6 COX14 COX16 COX17 COX7A2L COX8A CPNE7 CPT1B CRACDL CRIPT CROT CRYBA2 CRYL1 CRYM CS CTNNAL1 CTNNB1 CTSD CTSS CTU2 CUTC CWF19L1 CYB561D2 CYB5R4 CYBA CYP27B1 DAP3 DBF4 DBI DCST1 DCTN3 DCTN6 DCTPP1 DDIT3 DDX39B DDX5 DDX55 DECR1 DEF6 DEGS2 DEPDC1 DERA DGCR6L DGKQ DHODH DHRS7 DHTKD1 DIABLO DISP3 DLL1 DMAC1 DNAAF2 DNAH10 DNAJC15 DNAJC19 DNAJC22 DNPH1 DPCD DPH5 DPM1 DPM3 DPY30 DRAM2 DRC7 DTD2 DTL DTWD1 DTX3 DUSP12 DUSP6 DUT DYNC2LI1 DYNLL1 DYNLT2B EAF2 EAPP EBNA1BP2 EBPL ECE2 ECI2 ECT2 EEF1AKMT1 EEF1B2 EEF1D EEF1E1 EEF1G EFCAB11 EFCAB12 EFCAB7 EFNA1 EGF EGFL8 EHBP1 EID1 EIF1AX EIF2S3 EIF3D EIF3E EIF3H EIF3K EIF3M ELAC2 ELMOD2 ELOB ELOC ELOF1 ELOVL4 EMC3 EMC6 EMC7 EMC8 EME1 EMG1 ENDOV ENOPH1 EPS8L3 ERCC8 ERGIC2 ERGIC3 ERH ERI2 ERP29 ESCO2 ESD ESRP2 ETFA ETFDH ETFRF1 ETV1 ETV4 ETV5 EWSR1 EXOC6 EXOG EXOSC1 EXOSC2 EXOSC5 EXOSC8 FAAP100 FAAP24 FABP1 FAHD2A FAM13B FAM151B FAM162A FAM204A FAM216A FAM25A FAM32A FAM76B FANCA FANCL FASTKD1 FAU FBL FBP1 FBXO9 FCF1 FGFR1OP2 FIBP FIGNL1 FIS1 FKBP11 FLVCR1 FNTA FOXRED1 FPGT FRA10AC1 FRG1 FTH1 FUS FXN FYTTD1 FZD5 G2E3 GABARAP GABBR2 GADD45A GADD45GIP1 GATC GCA GCFC2 GCKR GCSH GDPGP1 GEMIN2 GET3 GFM2 GGCT GGH GHITM GINS2 GJB1 GLA GLI4 GLIPR1 GLMN GLO1 GLRX3 GLT8D1 GLTPD2 GMNN GMPR2 GNG10 GNGT2 GNMT GNPDA2 GON7 GORAB GOT1 GOT2 GPAT3 GPR180 GPR19 GPX1 GPX2 GPX8 GRAMD1C GRM2 GSR GSTA4 GSTK1 GSTO1 GSTP1 GTF2A2 GTF2B GTF2H5 GTPBP8 GTSE1 GUK1 H2AJ H2AZ1 H3-3B HACD4 HAGHL HARS2 HAT1 HAUS1 HAUS8 HAX1 HDAC8 HDHD2 HEATR3 HEBP2 HELLS HEMK1 HEXB HHEX HIBADH HIBCH HIKESHI HJURP HMGB1 HMGB2 HMGN1 HMGN2 HMGN4 HNRNPA1 HNRNPC HNRNPF HNRNPH1 HOXA1 HOXA2 HOXB3 HOXB7 HOXD3 HPGD HPSE HR HSBP1 HSCB HSD17B10 HSD17B6 HSD17B8 HSDL2 HSPA13 HSPA14 HSPB8 HSPH1 HUS1 IAH1 ID3 IDH2 IDH3G IDNK IFNE IFT25 IFT27 IFT46 IFT57 IGBP1 IKBKB IL18BP ILF2 ILKAP IMMP1L IMP3 IMPDH2 ING4 INO80C INPP4A INPP5E INSIG2 INTS14 INTS6L IRAK1BP1 ISCU ISM1 ISOC1 ISOC2 ITGAE ITGB1BP1 ITGB3BP ITIH2 ITK ITPA ITPR1 JKAMP KANSL2 KATNA1 KCNJ11 KGD4 KIAA1143 KIAA1755 KIF15 KIF18B KIF4A KIFC1 KITLG KLHL14 KLHL17 KLHL3 KLHL41 KMT5C KNSTRN KPNA2 KPTN KRABD3 KRCC1 KRT10 KRT8 KRTCAP2 L3MBTL1 LACTB2 LAMTOR3 LBH LCMT1 LENG8 LGALS2 LGALS3 LGALS4 LHPP LIAS LIN7B LIPT1 LIPT2 LMNTD2 LRRC45 LRRC46 LRRIQ1 LSM1 LSM4 LSM5 LSM6 LSM7 LUC7L LUC7L3 LY6G5B LY96 LYPLA1 LYPLAL1 LYRM2 MAD2L1 MAGT1 MALL MANF MAP1LC3B MAP4K1 MAPDA MAT2A MAT2B MBIP MCEE MCM3 MCM4 MCM5 MCM6 MCTS1 MDH1 MED11 MED21 MED28 MED29 MED30 MED31 MED7 MELK METTL1 METTL14 METTL25 MGST3 MIA2 MICOS10 MICU2 MIEN1 MIER2 MIF4GD MIS18A MIS18BP1 MIX23 MKKS MMUT MNAT1 MND1 MORF4L2 MPC2 MPDU1 MPV17L2 MPZL2 MRPL1 MRPL11 MRPL13 MRPL14 MRPL15 MRPL17 MRPL18 MRPL20 MRPL22 MRPL23 MRPL24 MRPL27 MRPL30 MRPL32 MRPL35 MRPL38 MRPL39 MRPL40 MRPL41 MRPL44 MRPL45 MRPL46 MRPL48 MRPL49 MRPL50 MRPL51 MRPL55 MRPL57 MRPL58 MRPL9 MRPS11 MRPS12 MRPS14 MRPS15 MRPS16 MRPS17 MRPS21 MRPS23 MRPS25 MRPS26 MRPS28 MRPS33 MRPS34 MRPS35 MRPS7 MRPS9 MSH5 MSRB2 MTERF1 MTERF2 MTFMT MTFR1 MTFR2 MTMR6 MTPAP MTX2 MUC20 MXD3 MYB MYCBP MYL6B MYNN MZF1 MZT1 MZT2B NAA10 NABP2 NACA NAE1 NANP NANS NAP1L1 NAP1L5 NAT14 NAT9 NAXE NBN NDC80 NDUFA10 NDUFA11 NDUFA12 NDUFA13 NDUFA2 NDUFA3 NDUFA5 NDUFA6 NDUFA8 NDUFA9 NDUFAB1 NDUFAF1 NDUFAF3 NDUFAF5 NDUFB10 NDUFB11 NDUFB2 NDUFB3 NDUFB4 NDUFB6 NDUFB7 NDUFB8 NDUFB9 NDUFC2 NDUFS2 NDUFS3 NDUFS4 NDUFS6 NDUFS7 NDUFS8 NDUFV2 NECAP1 NEDD8 NEIL1 NEK2 NENF NFYB NGDN NGEF NHERF4 NICN1 NIF3L1 NIFK NIP7 NIPA2 NIPSNAP2 NIPSNAP3A NIT2 NME1 NME7 NMRK1 NOB1 NOP10 NOP56 NOP58 NPM3 NPR2 NR1H3 NSA2 NSMCE1 NT5C NT5C2 NT5C3B NTAQ1 NTPCR NUDT1 NUDT12 NUDT13 NUDT16L1 NUDT2 NUDT4 NUF2 NUP35 NUP37 NUP43 NUPR2 NXF1 NXPH2 OARD1 OCIAD1 OCIAD2 ODF2L OGT OIP5 OLA1 OMA1 ORC3 ORC6 ORMDL1 ORMDL2 OSTC OSTM1 OVCA2 OVOL1 OXSM PABPN1 PACRGL PAK1IP1 PAM16 PAQR5 PARK7 PARP8 PARPBP PAXBP1 PBDC1 PBK PCBP3 PCCA PCCB PCGF1 PCGF6 PCLAF PCMT1 PCNA PDCD5 PDCD6 PDCL3 PDE7A PDSS1 PDZD11 PEMT PEX13 PEX2 PEX3 PFDN1 PFDN5 PGD PHB1 PHF5A PHGDH PHOSPHO2 PHPT1 PHYHD1 PIBF1 PIGC PIGF PIGH PIGK PIGO PIGW PIH1D1 PIK3R1 PIPOX PIR PKD1L3 PKDCC PLA2G4B PLEKHS1 PLK3 PLS1 PMPCB PNISR PNKP PNN PNO1 PNRC2 POC1A POC1B POLB POLD3 POLE3 POLG2 POLR1C POLR1E POLR1F POLR2C POLR2D POLR2E POLR2F POLR2I POLR2J POLR3F POMP PON2 PON3 POP5 PPA2 PPIB PPIC PPID PPIE PPIH PPIL1 PPP1CC PPP1R14D PPP1R1B PPP1R3C PPP2R3C PPT1 PPT2 PRADC1 PRAM1 PRDX2 PRDX3 PRDX4 PRELID1 PRIM2 PRKAG1 PRKRA PRMT3 PROM1 PRORP PRPF38A PRPF39 PRPF40B PRPSAP1 PRXL2A PSENEN PSMA3 PSMA7 PSMB3 PSMB4 PSMB5 PSMB6 PSMB7 PSMC3IP PSMC4 PSMD10 PSMD13 PSMD4 PSME2 PSMG1 PSMG3 PSPC1 PSPH PSTK PTBP2 PTCD3 PTMA PTPN2 PTRH1 PTRHD1 PTS PTTG1 PUS10 PXMP2 RAB18 RAB24 RAB3IP RAB4A RABAC1 RABGGTB RABL2B RACK1 RAD51AP1 RAD51C RAD54B RAMAC RAN RANBP3L RANGRF RARS2 RASIP1 RBBP9 RBM3 RBM44 RBM45 RBM4B RBM7 RBP4 RCL1 RCN3 RDH10 RDH5 REEP4 REEP5 REXO2 RFC2 RFC3 RFC4 RFXANK RGL2 RGS11 RHBDD3 RHBDL1 RHEBL1 RHOT2 RIBC1 RIDA RIIAD1 RIMKLB RIOK2 RIPPLY1 RLBP1 RMDN1 RMDN2 RMI2 RMND1 RMP64 RNASE4 RNASEH1 RNF113A RNF121 RNF5 RNF7 RNFT1 ROGDI ROMO1 RP9 RPA2 RPA3 RPAIN RPE RPF2 RPIA RPL10A RPL13A RPL14 RPL15 RPL18A RPL19 RPL21 RPL22 RPL22L1 RPL24 RPL26 RPL27 RPL28 RPL3 RPL31 RPL35 RPL35A RPL36AL RPL4 RPL6 RPL7A RPL8 RPL9 RPLP2 RPN1 RPP21 RPP30 RPP40 RPS10 RPS12 RPS14 RPS15 RPS16 RPS17 RPS18 RPS19 RPS2 RPS20 RPS24 RPS25 RPS27A RPS3 RPS3A RPS4X RPS5 RPS6 RPS6KB2 RPS7 RPS8 RPS9 RPSA RRM1 RRM2 RSL24D1 RSRP1 RTEL1 RTF2 RTKN2 RTN4IP1 RWDD1 RWDD4 S100A10 S100A13 S100A6 S100P SACK1D SAMD11 SANBR SAP18 SAPCD2 SARNP SAYSD1 SCCPDH SCFD1 SCNM1 SDF2 SDHAF2 SDHAF3 SDHC SDR16C5 SEC11A SEC11C SEC13 SEC61B SEC61G SELENOT SELENOW SEMA4B SERHL2 SETD4 SETD9 SF3B5 SF3B6 SFI1 SFPQ SFR1 SFT2D1 SGK1 SGO1 SHCBP1 SIRAL1 SIRT3 SIRT4 SIRT5 SIRT7 SKA1 SKA2 SKA3 SKIC8 SKP1 SLC16A14 SLC1A1 SLC23A3 SLC25A14 SLC25A16 SLC25A20 SLC25A26 SLC25A27 SLC25A3 SLC25A42 SLC25A5 SLC25A51 SLC25A6 SLC2A11 SLC2A8 SLC35B3 SLC35F2 SLC35G2 SLC37A4 SLC51B SLC5A9 SLF1 SLIRP SMAD7 SMAD9 SMARCE1 SMDT1 SMIM11 SMIM19 SMIM20 SMIM7 SMIM8 SMPD2 SNAPIN SNF8 SNRNP25 SNRNP27 SNRNP35 SNRNP40 SNRPD1 SNRPD2 SNRPD3 SNRPG SNX1 SNX2 SNX32 SNX5 SOD1 SPATA17 SPATA6L SPC24 SPCS2 SPDL1 SPHK1 SPP1 SRA1 SRP14 SRP19 SRP54 SRP9 SRPK3 SRRM2 SRSF1 SRSF12 SRSF2 SRSF3 SRSF5 SRSF6 SRSF7 SS18L2 SSBP1 SSBP2 SSC5D SSR2 SSR3 SSR4 SSU72 STAC3 STEAP1 STK26 STMN1 STRIP2 STX19 STX3 SUB1 SUCLG1 SUGP2 SULF2 SULT1A1 SULT4A1 SUMF2 SUMO1 SUMO2 SUPT4H1 SURF1 SURF2 SYNE4 SYPL1 SYT13 TADA1 TAF10 TAF13 TAF1A TAF1D TAF9 TARS2 TASP1 TATDN1 TATDN3 TBC1D19 TBC1D7 TBCA TBCE TCEAL8 TCEANC TCF19 TEN1 TEPSIN TERT TEX26 TEX30 TFB1M TFB2M TGFBI THAP1 THG1L THOC1 THUMPD2 TIA1 TIAL1 TIMM10 TIMM10B TIMM17A TIMM21 TIMM50 TIMM8A TIMM8B TIMM9 TINAG TIPRL TLCD1 TM2D1 TM2D2 TM2D3 TM7SF3 TMA16 TMCO1 TMED2 TMEM106C TMEM11 TMEM116 TMEM126A TMEM126B TMEM128 TMEM134 TMEM147 TMEM160 TMEM161A TMEM167A TMEM17 TMEM177 TMEM183A TMEM205 TMEM208 TMEM209 TMEM216 TMEM218 TMEM223 TMEM230 TMEM242 TMEM256 TMEM258 TMEM42 TMEM50A TMEM53 TMEM54 TMEM60 TMEM62 TMEM67 TMEM68 TMEM69 TMEM97 TMEM9B TMTC4 TMX1 TMX2 TMX3 TNFRSF6B TOMM20 TOMM22 TOMM40L TOR1A TPMT TPPP3 TPRG1 TPRKB TPT1 TRA2A TRA2B TRAF4 TRAIP TRAPPC2 TRAPPC2L TRAPPC3 TRAPPC4 TRAPPC5 TRAPPC6A TRAPPC6B TRIB2 TRMT10A TRMT10C TRMT11 TRMT112 TRMU TRNAU1AP TROAP TRUB2 TSEN2 TSEN54 TSLIG1 TSLIG3C TSPAN31 TSPAN8 TTC14 TTC31 TTK TUBD1 TUFM TUSC3 TXNDC9 TXNL1 TXNL4A TYW3 TYW5 U2AF1L4 UBA2 UBA3 UBA52 UBAC2 UBAP1L UBE2B UBE2C UBE2E1 UBE2F UBE2T UBE2V2 UBL4A UBL5 UBXN11 UBXN8 UCHL1 UCHL3 UFC1 UFD1 UFSP2 UNG UPF3A UQCC1 UQCC2 UQCR11 UROD UROS UTP18 UXT VAMP2 VAMP8 VBP1 VCPKMT VDAC3 VILL VMA21 VMA22 VMP1 VPS29 VPS45 VRK1 VTI1B WBP1 WDHD1 WDR36 WDR41 WDR5B WDR76 WDR90 WNK4 XRCC2 XTBD1 YAE1 YBX1 YBX2 YIF1A YIPF1 YIPF4 YIPF5 YME1L1 ZBED5 ZBED8 ZC3HC1 ZCCHC4 ZCCHC9 ZDHHC20 ZFAND1 ZFAND2A ZFYVE19 ZMPSTE24 ZNF250 ZNF354A ZNF566 ZNF582 ZNF593 ZNF608 ZNF706 ZNF789 ZNG1B ZNHIT1 ZNHIT2 ZNHIT3 ZRANB2 ZSWIM7 ZWINT
Column: mmc7.xlsx-TableS6-Table_6_DE_genes_between_3D_and_2D_samples_related_to_Figure_6
Caption: up-regulated in 2D cells, whereas mitochondria-related genes are up-regulated in 3D cells (Figure 6A; **Table S6**)  Table S6. Differential Expression Results for 3D and 2D Cells, Related to Figure 6

Genes (1771): AADAT AAK1 ABCA3 ABCB4 ABCC2 ABHD12 ABHD17C ABHD2 ABL2 ABLIM1 ABR ACACA ACLY ACO2 ACOT11 ACP3 ACSF2 ACSS2 ACTG1 ACTN1 ACTN4 ADAMTS4 ADAR ADCK2 ADCY9 ADD1 ADD2 ADGRG1 ADGRG6 ADGRL2 ADM ADNP AFAP1 AFF1 AFF4 AGAP1 AGO2 AGO3 AGO4 AGPAT4 AGRN AGTRAP AHDC1 AHNAK AIF1L AKAP11 AKAP12 AKAP13 AKAP9 AKNA AKT1 AKT3 ALDOC ALMS1 ALOX5 AMFR AMOTL1 AMOTL2 AMPD3 ANK3 ANKFY1 ANKIB1 ANKRD1 ANKRD11 ANKRD12 ANKRD13A ANKRD17 ANKRD27 ANKRD28 ANKRD33B ANKRD50 ANKRD52 ANKRD6 ANKS1A ANKS6 ANO4 ANO6 ANTXR1 ANTXR2 AP2B1 AP3D1 APBB2 APCDD1 APLP1 APLP2 APMAP APOL6 APP AQR ARAP1 ARAP3 AREL1 ARFGEF1 ARFGEF2 ARFGEF3 ARHGAP1 ARHGAP12 ARHGAP21 ARHGAP23 ARHGAP26 ARHGAP28 ARHGAP29 ARHGAP31 ARHGAP32 ARHGAP5 ARHGDIA ARHGEF12 ARHGEF16 ARHGEF17 ARHGEF2 ARHGEF26 ARHGEF28 ARHGEF37 ARHGEF40 ARHGEF5 ARID1A ARID2 ARID3A ARID5A ARID5B ARIH1 ARL15 ARNT2 ASAP1 ASCC2 ASCC3 ASH1L ASXL2 ATF3 ATF6 ATF7IP ATG13 ATM ATN1 ATP10D ATP11A ATP11C ATP13A3 ATP1A1 ATP2B4 ATP7A ATP8B1 ATP9A ATRX ATXN1L ATXN2 ATXN7L3 AVL9 AXIN2 AZIN2 B3GALT5 B3GNT7 B4GALT1 B4GALT5 BACE1 BACH1 BAG3 BAG5 BAG6 BAHD1 BAIAP2L1 BAZ1A BAZ1B BAZ2A BAZ2B BCAS3 BCAT1 BCL2L1 BCL2L11 BCL3 BCL7A BCL9L BCORL1 BCR BDKRB2 BDP1 BEND3 BET1L BICC1 BICD1 BICRAL BIRC3 BIRC6 BLTP1 BLTP3A BMF BMP2 BMP2K BMP4 BMP7 BMPR2 BNC2 BNIP3 BOD1L1 BPTF BRD4 BRI3BP BRPF3 BRWD1 BST1 BST2 BTBD7 BTG2 BTRC C1RL CAB39 CAB39L CABP7 CACNB3 CAD CADM1 CALCOCO1 CALHM2 CAMK1D CAMK2D CAMSAP1 CAMSAP2 CAMTA1 CARD6 CASC3 CAST CAV1 CAVIN1 CBL CBLB CBX5 CCDC186 CCDC6 CCDC80 CCDC85C CCDC88C CCDC92 CCL17 CCL20 CCN1 CCND2 CCNJ CCNT1 CCNY CCSER2 CD151 CD276 CD2AP CD38 CDC14B CDC42BPA CDC42BPB CDC42EP1 CDC42EP3 CDC42EP4 CDC42SE2 CDCP1 CDH1 CDH16 CDH3 CDK12 CDK13 CDK19 CDK5RAP2 CDK6 CDR2L CDS2 CDV3 CELSR1 CEMIP2 CEND1 CEP104 CEP164 CEP170 CEP250 CFD CHD1 CHD2 CHD3 CHD4 CHD6 CHD8 CHD9 CHERP CHST11 CHST15 CHST4 CHSY1 CIC CIDEC CISH CITED2 CKAP5 CLASP1 CLCN3 CLCN4 CLCN5 CLCN6 CLDN1 CLDN19 CLDN34 CLDN4 CLIP1 CLOCK CLTC CMIP CMTR1 CNN3 CNOT1 CNOT12 CNP COBL COBLL1 COL17A1 COL4A1 COL4A2 COL5A1 COL5A2 COL9A2 CORO1C CP CPAMD8 CPD CPE CPEB4 CPLX1 CPNE1 CPNE3 CPNE8 CRADD CREB3L1 CREB3L2 CREB5 CREBBP CRIM1 CRKL CS CSF2 CSNK1G1 CSRNP1 CSRP1 CST7 CTBS CTDP1 CTDSP2 CTIF CTNNA1 CTNND1 CTTNBP2 CTTNBP2NL CUBN CUEDC1 CUL4B CUX1 CXCL16 CYBRD1 CYFIP1 CYLD CYTH1 CYTH3 DAAM1 DAB2 DAO DAPK3 DBN1 DCBLD2 DCDC2 DCLK1 DCLRE1A DCP1A DCP2 DCTN1 DDB1 DDIT4 DDX60 DENND2A DENND2B DENND3 DENND4A DENND4C DENND5A DENND5B DESI1 DGAT2 DGKH DHCR24 DHCR7 DHRS2 DHX58 DIAPH1 DIAPH2 DICER1 DISP1 DIXDC1 DLG5 DLGAP4 DLL4 DMXL1 DNAJB4 DNAJC13 DOCK1 DOCK11 DOCK4 DOCK5 DOCK6 DOCK7 DOCK9 DPP9 DPYD DPYSL2 DPYSL3 DRAM1 DSG3 DSP DST DTX2 DTX3L DUSP10 DUSP16 DUSP26 DUSP7 DVL3 DYNC1H1 DYNLL2 DYSF E2F3 EAF1 ECE1 ECPAS EDEM1 EDEM3 EDIL3 EDN1 EEA1 EEF2K EEIG1 EEIG2 EFNB1 EGFLAM EGFR EGLN1 EGLN3 EHD2 EHD4 EHMT2 EIF3A EIF4EBP2 EIF4G1 EIF4G3 EIF5B ELK3 ELK4 ELL2 ELMO1 EMC1 EML2 EML4 EMSY ENAH ENTREP3 EP300 EP400 EPB41 EPB41L1 EPB41L2 EPG5 EPHA1 EPHB4 EPN2 EPS8L2 ERAP1 ERAP2 ERBB4 ERC1 ERCC4 ERF ERICH5 ERMP1 ERN1 ERO1A ERRFI1 ESM1 ESYT2 ETNK1 ETS1 ETS2 ETV3 ETV6 EVI2B EVI5 EVPL EXD2 EXOC6B EXOC8 EXPH5 EXT1 EXTL3 EYA3 F2R F2RL1 F3 FABP3 FADS2 FADS3 FAM107B FAM110B FAM131B FAM13A FAM171A2 FAM171B FAM193A FAM20B FAM20C FAM222B FAM3C FAM53B FAM78A FAR2 FARP1 FARP2 FASN FAT1 FBXL14 FBXL18 FBXO11 FBXO2 FBXO21 FBXO28 FBXO42 FBXO46 FBXW11 FBXW8 FCHO2 FEM1B FGD4 FGD6 FGF1 FGFR1 FGFR2 FHDC1 FHIP1A FHL3 FIBCD1 FKBP14 FLII FLNA FLNB FLOT2 FLRT2 FLRT3 FLT1 FLT3LG FNBP1L FNDC3A FNDC3B FOSL2 FOXJ2 FOXJ3 FOXK1 FOXO1 FOXO3 FOXO4 FOXP1 FOXP4 FRAS1 FRK FRMD6 FRS2 FRYL FSCN1 FSTL3 FURIN FYCO1 FZD2 FZD4 GAB1 GADD45B GAL3ST2 GALNT10 GALNT3 GAN GAPDH GARRE1 GAS1 GATA4 GATAD2A GATAD2B GBF1 GCC2 GCN1 GEMIN5 GFOD1 GFOD2 GIGYF2 GJB2 GJB3 GLG1 GLIS2 GLIS3 GLRX GLS GLYR1 GM2A GMIP GNA12 GNA13 GNAQ GNS GOLGA3 GOLGA4 GOLGB1 GPAM GPATCH8 GPC4 GPD1L GPD2 GPI GPR107 GPR176 GPRC5A GPRC5B GRHL2 GRHL3 GRK5 GSDMD GSK3B GTF3C1 GTF3C4 GTPBP2 HAVCR1 HCFC1 HDAC4 HDAC5 HDLBP HEATR5A HEATR5B HECTD4 HECW1 HEG1 HELZ HELZ2 HERC1 HERC6 HES4 HIF1A HIPK1 HIPK2 HIPK3 HIVEP2 HK1 HK2 HNRNPU HSPB1 HSPG2 HTATSF1 HTRA1 HUWE1 HYOU1 IBTK ICAM1 ICE1 IDO1 IFI44 IFI44L IFIH1 IFIT1 IFIT2 IGDCC4 IGF1R IGF2 IGF2R IGSF23 IKZF2 IL15RA IL17RD IL7R ILF3 INHBA INO80D INPP5F INPPL1 INSIG1 IP6K1 IQSEC1 IRF1 IRF6 IRF8 IRGQ IRS2 ISG15 ISG20 ITGA1 ITGA3 ITGA6 ITGA9 ITGAV ITGB1 ITGB5 ITGB6 ITGB8 ITPKB ITPKC ITPR2 ITPR3 ITPRIPL2 JADE1 JADE3 JAG1 JAG2 JAK1 JCAD JDP2 JMJD1C JMY JUN KANK1 KANK2 KANSL1 KAT2B KAT6A KATNAL1 KATNIP KAZN KCNK6 KDM2A KDM3B KDM4B KDM5A KDM5B KDM6A KDM6B KHNYN KHSRP KIAA0232 KIAA0319L KIAA0930 KIAA1217 KIAA1614 KIAA1671 KIAA1958 KIDINS220 KIF13A KIF13B KIF16B KIF1B KIF21B KIF27 KIF3C KIF5B KIF5C KIFC3 KIRREL1 KLC3 KLF11 KLF12 KLF3 KLF6 KLF7 KLHDC10 KLHL12 KLHL29 KLHL42 KLHL5 KMT2A KMT2C KMT2D KMT2E KPNA4 KPNA6 KPNB1 KREMEN1 KRT80 KSR1 KSR2 KTN1 L1CAM LAMA3 LAMB1 LAMB3 LAMC1 LAMC2 LANCL1 LARP1 LASP1 LATS1 LATS2 LCAT LCLAT1 LDLR LDLRAD3 LEMD2 LETM1 LGALSL LIF LIFR LIMA1 LIMD1 LIMK2 LIMS2 LIPH LIX1L LLGL2 LMNB1 LMNB2 LMO7 LMTK2 LNPEP LONRF1 LOX LOXL2 LPGAT1 LPIN1 LPIN2 LPP LRATD2 LRBA LRFN3 LRP1 LRP10 LRP11 LRP5 LRRC20 LRRC28 LRRC75A LRRC8A LRRC8B LRRC8E LRRFIP1 LRRK1 LRRK2 LSAMP LTBP1 LTBP3 LUZP1 LYN LYST MAB21L3 MACF1 MAFK MAGI3 MAL2 MAML1 MAML2 MAN1A1 MAN1A2 MAN1C1 MAN2A2 MANBA MAP2 MAP2K1 MAP2K4 MAP3K1 MAP3K11 MAP3K3 MAP3K4 MAP3K5 MAP3K9 MAP4 MAP4K3 MAP4K5 MAP7D1 MAP7D2 MAPK7 MAPKAPK2 MAPKAPK3 MARCKSL1 MARF1 MARK2 MARK4 MAST4 MB21D2 MBNL1 MBNL2 MBNL3 MBTPS1 MCC MCL1 MCM3AP MDFIC MDGA1 MECOM MED1 MED13 MED13L MED15 MEF2D MET MEX3B MEX3C MFHAS1 MFN2 MGA MGAT3 MGAT4B MGAT5 MIB1 MICAL2 MICAL3 MICALL1 MID1 MIDEAS MIEF1 MINDY2 MKNK2 MMP14 MNT MORC2 MOV10 MRAS MRTFA MRTFB MSL2 MSN MSRB3 MTCL1 MTCL2 MTF1 MTMR10 MTMR3 MTMR4 MTMR9 MTOR MTPN MTUS1 MVB12B MVP MX1 MX2 MXI1 MYCBP2 MYH10 MYH14 MYH9 MYL4 MYLIP MYO18A MYO1B MYO1C MYO1D MYO1E MYO5A MYO5B MYO9A MYO9B MYOF MYORG MYRF MYZAP N4BP1 NACC2 NALF2 NAPEPLD NAV1 NAV3 NBEA NBEAL1 NBR1 NCK2 NCKAP1 NCKAP5 NCKAP5L NCOA1 NCOA2 NCOA6 NCOA7 NCOR1 NCOR2 NCS1 NDRG1 NDST1 NEBL NEDD4L NEDD9 NEK1 NF1 NFAT5 NFATC1 NFATC2 NFATC3 NFATC4 NFE2L1 NFE2L2 NFIA NFIB NFIL3 NFIX NFKB1 NFKB2 NHLRC2 NHSL1 NIBAN2 NIN NINL NIPAL1 NIPBL NLGN2 NLK NMB NNT NOCT NOD1 NOL8 NOTCH2 NOTUM NPAS2 NPC1 NPEPPS NPNT NREP NRG1 NRM NRP1 NSD1 NT5DC3 NTN1 NTN4 NUAK2 NUB1 NUFIP2 NUMA1 NUP153 NUP205 NUP214 NUP98 NXN NXPH3 NYAP1 NYNRIN OAS1 OAS2 OAS3 OAT OCRL OLFM3 OPTN ORMDL3 OSBP OSBPL11 OSBPL3 OSMR OTUD1 OTUD3 OTUD4 OTUD5 OTUD7B OTX1 P2RY14 P3H1 P4HA1 P4HA2 PACS1 PAFAH1B1 PAK2 PAK3 PALLD PALM PALM2AKAP2 PAM PANK3 PANX1 PARD3 PARD3B PARP12 PARP14 PARP15 PARP9 PAWR PCDH1 PCGF5 PCK2 PCYOX1 PCYT1A PDE4A PDE4B PDE4D PDE7B PDE8A PDGFA PDGFB PDGFD PDLIM2 PDP1 PDP2 PDPK1 PDS5A PDZD8 PEA15 PEAK1 PFKFB3 PFKL PFKP PHACTR2 PHC2 PHC3 PHF3 PHF8 PHLDB1 PHLDB2 PHLPP1 PHTF2 PI4KA PIAS3 PIEZO1 PIK3C2A PIK3C2B PIK3CA PIK3IP1 PIP4K2B PITPNC1 PITPNM2 PKD2 PKN2 PKP2 PLA2G4A PLAAT4 PLAGL2 PLCH1 PLCXD1 PLD1 PLEC PLEKHA2 PLEKHA6 PLEKHA8 PLEKHG3 PLEKHG6 PLEKHH1 PLEKHH2 PLEKHM2 PLK2 PLOD1 PLOD3 PLS3 PLXNA2 PLXNA4 PLXND1 PMEPA1 PML PMP22 PNPLA2 PODXL POFUT4 POGK POLA1 POLR2A POLR3A POU2F1 PPARD PPL PPM1K PPM1L PPM1N PPP1R12A PPP1R12B PPP1R13L PPP1R15B PPP1R26 PPP1R3B PPP1R9B PPP2R5E PPTC7 PRDM1 PRDM10 PRICKLE1 PRKCA PRKCD PRKCE PRKCH PRKCI PRPF8 PRR12 PRR14L PRRC1 PRRC2A PRRC2B PRRC2C PRSS8 PSD3 PSKH1 PSMB10 PTAR1 PTGER4 PTGFRN PTGS2 PTK2B PTK7 PTPN1 PTPN11 PTPN13 PTPN14 PTPN21 PTPN4 PTPN6 PTPN9 PTPRD PTPRF PTPRG PTPRJ PTPRM PTPRS PUM2 PVR PXDC1 PYGL QKI QSER1 RAB11B RAB11FIP2 RAB11FIP4 RAB21 RAB31 RAB3D RAB3GAP2 RAB43 RAB5B RAB6B RAD54L2 RAI1 RAI14 RALA RALGAPB RALGDS RALGPS1 RALGPS2 RAP1GAP2 RAPGEF1 RAPGEF2 RAPGEF4 RAPGEF5 RARA RASAL2 RASEF RASSF6 RASSF8 RASSF9 RB1 RB1CC1 RBBP6 RBM15B RBM19 RBMS1 RBMS2 RBPJ RC3H1 RCAN1 RCOR1 RDX REL RELA RELB RELT RERG REST RETSAT REV3L RFX3 RFX7 RGS12 RHBDF2 RHOB RHOJ RICTOR RIF1 RIGI RIPK1 RIPK4 RIPOR1 RIPOR2 RLF RMND5A RND3 RNF103 RNF11 RNF111 RNF144A RNF144B RNF169 RNF19A RNF19B RNF213 RNF39 RNF41 ROCK1 RPAP1 RPRD2 RPS6KA1 RPS6KA2 RPS6KA3 RPS6KL1 RPTOR RRAGC RRBP1 RREB1 RSAD2 RSF1 RSPRY1 RTN2 RTP2 RTP4 RUSC2 RXRA SACK1B SACK1G SAMD4A SAMD4B SAP130 SART1 SART3 SATB1 SATB2 SBF2 SBNO2 SCAF1 SCAF4 SCAPER SCARA3 SCD SCLY SCMH1 SCNN1A SDC3 SDC4 SEC14L1 SEC16A SEC24B SECISBP2L SEL1L SEMA3E SEMA4D SEMA5A SEMA7A SENP7 SERINC5 SERPINB9 SERPINE1 SERTAD4 SESN3 SETBP1 SETD2 SETD7 SETX SF3A1 SFN SGMS1 SGMS2 SGSH SH2B3 SH3BP4 SH3D19 SH3GL1 SH3PXD2A SH3PXD2B SH3RF3 SH3TC1 SHOX2 SHPRH SHROOM2 SHROOM3 SHROOM4 SIDT2 SIK2 SIK3 SIN3A SIN3B SIPA1 SIPA1L3 SIX1 SKI SKIL SLC10A6 SLC12A4 SLC12A7 SLC16A1 SLC16A12 SLC16A3 SLC1A4 SLC22A15 SLC25A25 SLC26A1 SLC26A2 SLC2A1 SLC2A12 SLC2A13 SLC2A4 SLC2A6 SLC36A1 SLC36A4 SLC38A1 SLC38A10 SLC38A12 SLC39A10 SLC41A1 SLC45A3 SLC45A4 SLC46A3 SLC49A4 SLC4A7 SLC52A3 SLC6A6 SLC7A1 SLC7A5 SLC7A6 SLC8B1 SLC9A1 SLC9A7 SLCO3A1 SLCO5A1 SLIT2 SLK SLMAP SMAD2 SMAD3 SMAP2 SMARCA2 SMARCA4 SMARCC1 SMARCD3 SMCHD1 SMCR8 SMG1 SNAI2 SNAP29 SND1 SNRK SNTB2 SNX18 SNX25 SNX29 SNX30 SNX9 SOBP SOCS2 SOCS3 SOCS6 SORBS2 SORBS3 SORL1 SOS1 SOWAHC SOX13 SOX4 SPAG9 SPART SPECC1L SPEN SPIN1 SPINT1 SPTAN1 SPTBN1 SRC SRD5A1 SREBF1 SRF SRGAP1 SRGAP2 SSH1 SSPN SSX2IP ST14 ST3GAL1 ST3GAL2 STARD13 STAT6 STC1 STC2 STIM1 STIM2 STK10 STK17A STK25 STK4 STK40 STON2 STRN STRN3 STX11 STXBP1 SUCO SUN2 SUPT16H SUPT5H SUPT6H SUSD6 SWAP70 SYDE1 SYNE1 SYNE2 SYNJ2 SYNPO SYT11 TAB2 TAB3 TACC1 TACC2 TAF4 TAGLN TANC1 TANC2 TAOK1 TAOK3 TAP1 TAPBP TBC1D1 TBC1D12 TBC1D14 TBC1D2 TBC1D22B TBC1D2B TBC1D5 TBC1D9B TBKBP1 TBL1XR1 TCAF2 TCN2 TCP11 TCP11L1 TDRP TEAD1 TEAD4 TECPR2 TENM4 TENT4A TENT4B TES TET2 TFAP2A TFCP2L1 TFRC TGFB2 TGFBR1 TGFBR2 TGFBR3 TGFBRAP1 THBS1 TIAM1 TICAM1 TIGD5 TIMP3 TIMP4 TINAGL1 TJP1 TJP2 TLE1 TLE3 TLN1 TLN2 TLR3 TMC4 TMCC1 TMCC2 TMCC3 TMCO4 TMED8 TMEM127 TMEM131 TMEM131L TMEM184B TMEM200A TMEM47 TMEM64 TMEM74 TMTC1 TMTC2 TNFAIP1 TNFAIP2 TNFAIP3 TNFRSF14 TNFRSF1B TNFSF10 TNIP1 TNKS TNKS2 TNPO2 TNRC18 TNRC6C TNS1 TNS2 TNS4 TOGARAM1 TOM1L2 TOP1 TOP3B TP53BP2 TP53INP1 TP73 TPBG TPM4 TPP1 TPR TRAF3 TRAM2 TRANK1 TRAPPC11 TRIB1 TRIM14 TRIM25 TRIM36 TRIM62 TRIM8 TRIO TRIP11 TRIP12 TRPM8 TRRAP TSC1 TSC22D2 TSHZ1 TSPAN12 TSPAN9 TSPYL5 TTBK2 TTC17 TTC7A TTC7B TTC9 TTL TULP3 TULP4 TUT4 TYRO3 UBA1 UBAP2 UBAP2L UBE2G1 UBE2H UBE2QL1 UBE2R2 UBE3A UBE3B UBE3C UBE4B UBL3 UBN1 UBN2 UBR3 UBR4 UBR5 UBTD1 UBXN2B UBXN7 UGCG UGGT1 UHMK1 ULK1 ULK2 UPF1 UPF2 URB1 USF3 USP12 USP24 USP25 USP31 USP32 USP34 USP35 USP4 USP42 USP43 USP45 USP46 USP54 UTP20 UTRN UVRAG VANGL1 VASH2 VASN VCL VCPIP1 VEGFA VEGFC VGLL3 VGLL4 VIM VLDLR VPS13A VPS13B VPS13D VPS26B VPS53 VPS54 VWA1 VWA2 VWA5B2 WAPL WARS1 WASF2 WASL WBP1L WDFY3 WDR1 WDR26 WDR7 WDTC1 WIPF2 WIPI1 WIPI2 WIZ WLS WNK1 WNT2 WNT7A WNT9A WSB2 WWC1 WWC2 WWC3 WWP2 XPO6 XPR1 XRN1 YEATS2 YLPM1 YWHAG ZBED6 ZBTB10 ZBTB11 ZBTB12 ZBTB20 ZBTB37 ZBTB38 ZBTB4 ZBTB40 ZBTB47 ZBTB7A ZC3H11A ZC3H12C ZC3H13 ZC3H18 ZC3H6 ZC3HAV1 ZCCHC2 ZDHHC14 ZDHHC3 ZER1 ZFAND3 ZFAT ZFHX3 ZFP36 ZFP36L1 ZFP36L2 ZFYVE9 ZHX1 ZHX2 ZKSCAN2 ZMAT3 ZMIZ1 ZNF217 ZNF260 ZNF292 ZNF318 ZNF362 ZNF365 ZNF395 ZNF407 ZNF425 ZNF462 ZNF484 ZNF507 ZNF518B ZNF592 ZNF609 ZNF618 ZNF629 ZNF646 ZNF652 ZNF697 ZNF703 ZNF704 ZNF710 ZNF862 ZNFX1 ZPLD1 ZSWIM4 ZSWIM6 ZZEF1
Column: mmc7.xlsx-TableS6-Unnamed_1
Caption: up-regulated in 2D cells, whereas mitochondria-related genes are up-regulated in 3D cells (Figure 6A; **Table S6**)  Table S6. Differential Expression Results for 3D and 2D Cells, Related to Figure 6

Paper: PMC7567049 (part 1 of 8)
